Gene lists read by software from the paper's tables and supplementary files (Rummagene). Names were converted to human gene symbols, whatever the organism studied; row order is not kept.

Genes (247): PRUNE1, RRM2, RPS9, KIF23, UAP1, MVP, BRIX1, KIDINS220, TYMS, RPL18, UTP11, NOTCH1, ACVR1, H1-3, MFGE8, RNASEH2A, RPL10A, RPS6, QSOX1, S100A10, NDRG1, RHOG, ATAD2, RMP64, DDX52, ATG2A, SLC30A1, RAB8A, ZC3H4, RACGAP1, RPL7L1, RPL7A, DAXX, ITGA5, KIF11, WBP2, RPS11, RPS8, CD151, DICER1, BAG3, DDX31, HELLS, RRAS2, LDLR, ZNF512, RAB11FIP5, CLEC11A, NR2C2AP, RPL26, DHCR7, H1-2, RBM34, JUNB, IRGQ, SRXN1, NPC1, BST2, CALD1, IREB2, ITM2B, RTKN, FUCA1, ITGA3, ANGPTL4, RABGAP1, DLC1, RFC1, GLB1, GOPC, PBXIP1, RNF149, MKI67, AURKB, BAZ1B, MET, ATP13A3, NUSAP1, ATG9A, TOP1, ST6GALNAC4, RAB18, PEX11B, TNFRSF10D, SCARF1, UHRF1, DIP2B, CHAF1B, KIF4A, RPL24, PAWR, SCPEP1, LPIN1, TM4SF1, PLEC, CTSL, MARCKS, XPC, RPF2, RPS13, H1-0, IL6ST, RPL7, ECE1, ROCK1, FCF1, RPL8, HLA-A, SERINC1, GABARAPL2, NUCB1, APP, KIF22, RPL28, CD63, NOTCH2, SLC38A2, DDB2, SLC2A6, HMGCR, RPL34, RPL35, TFRC, FANCI, RPS16, LRRC8E, MYADM, CST3, RAB13, GOLGA7, RAP2B, GNG5, CKAP2, ANTXR2, GALNT1, HMGCS1, RPL4, RHOB, TAGLN, H1-10, B2M, DAG1, CHM, RPL13A, MT-ATP8, HP1BP3, RPL13, RPL6, RAB3D, STX6, H4C1, RPS23, LNPEP, CBLB, CLU, STC1, ZFHX3, WIPF2, MCFD2, JPT1, RPP38, HSPA13, ITM2C, TRIT1, PSAT1, NDFIP1, RPL27, CRIP2, SERPINE1, ADAM10, JMJD1C, RPL36A, ORMDL3, KCNN4, ZFP36L1, NRBP1, SQLE, ANLN, MDK, ZC3HAV1, ITGAV, DSG2, PBK, KIF2C, DLGAP4, RPL19, ITPKC, APOBEC3B, STX7, ECM1, NPDC1, EZR, CNN2, MAP4K4, SDC1, IGFBP6, ATP5ME, RSL1D1, SDCBP, RETSAT, ZC2HC1A, H2AZ2, TMEM59, SLC39A14, RHOA, KIAA1217, SLC2A1, LAMB1, EIF4A2, TNFRSF10A, RB1, GNAI3, PLD3, SLC12A2, INPP4A, CHTOP, TIMP1, CAST, LYAR, RPL17, CD68, VRK1, LRP1, NEDD8, VAT1, ITGA2, AP1S2, SLC2A3, RPL35A, TNFRSF10B, RPL14, MAP7D1, CKMT1A, VGF, RBM28, SQSTM1, NCOA2, RPL18A, MTM1, DIAPH1, RIPOR1, HGF, HMOX1, APLP2, TFPI, NEU1, TOP2A
Column: 41419_2019_1544_MOESM10_ESM.xlsx-LovavsNT-Gene_name
Caption: and certain cell proliferation-promoting signaling pathways (Fig. 2c and S-Fig. 3A, B). Proteomics (S-Table **4**)  S-Table 4

Genes (12): EIF4EBP1, OVCA2, TAGLN, CKMT1A, CALD1, PLAU, TOMM6, NUSAP1, PDK1, NDFIP1, NCOA2, GDF15
Column: 41419_2019_1544_MOESM10_ESM.xlsx-Lova_MVAvsNT-Gene_name
Caption: and certain cell proliferation-promoting signaling pathways (Fig. 2c and S-Fig. 3A, B). Proteomics (S-Table **4**)  S-Table 4

Genes (225): TFPI, ATAD2, RPL35A, RNF149, HELLS, AGRN, RPL34, ITGA2, S100A2, RPL8, GOLGA7, PIGK, SCARF1, LIG1, RNF14, H2AZ2, ITM2C, RBM28, PBXIP1, TMEM59, RP2, CHAF1B, SDC1, RFC1, KIF4A, SLC2A3, TYMP, TDP2, RALGAPB, STX6, CBLB, SERPINE1, NUSAP1, NPDC1, NAGA, TFRC, H1-3, H1-0, CST3, HGF, ENDOG, FCF1, CD68, FNBP1L, ROCK1, VGF, ANGPTL4, RPS9, TNFRSF10D, RPL10A, RPL7, TENT4B, RABGAP1, NOTCH1, OVCA2, SDCBP, IREB2, RPL35, MCFD2, ALDH4A1, S100A10, RRAS2, LPIN1, TIMP1, GNAI3, ITGA5, LDLR, MET, DLC1, MFGE8, RPL36A, GLB1, RPL27, ITPKC, IL6ST, DDX52, DLGAP4, CHID1, TOMM7, RAB11FIP5, ITGA3, ZC3H4, ZC2HC1A, BST2, MAP7D1, TOP1, APP, RPL7A, RHOA, ECM1, CIAO2B, UAP1, RPS6, GABARAPL2, OTUD7B, ADAM10, FANCI, UHRF1, MTF2, PLAU, DSG2, RBM34, CD151, RPF2, CAST, AURKB, RHOG, NDRG1, ANTXR2, SLC2A1, RB1, CALB2, TYMS, MTM1, PBK, CHTOP, NEU1, RPL6, RPS11, LRP1, DDX31, NUCB1, RAB13, SLC38A2, MDK, KIF2C, RPL24, STXBP2, MARCKS, RPL13A, RPL19, BRIX1, HSPB1, CLEC11A, RSL1D1, RAB8A, RIPOR1, DIP2B, HLA-B, SLC38A5, ST6GALNAC4, STC1, KIF11, DST, VRK1, H1-2, RPL18, MKI67, GNG5, HMGCR, RPS24, ATP13A3, RPS8, GALNT1, ITM2B, DAGLB, RPL7L1, VAT1, RPL4, RPS13, TM4SF1, RPS16, SQLE, H1-10, KIF22, RPL18A, PPAN, RETSAT, JUNB, BAG3, ASF1A, SQSTM1, ATG9A, UBE2S, MYADM, IGFBP6, PURB, RHOB, CAMSAP3, STX7, RPL17, ANLN, CKAP2, TNFRSF10B, BANF1, EIF4A2, DAXX, MVP, RRM2, CLU, RPL26, WBP2, ORMDL3, RPL13, NEO1, BAZ1B, HP1BP3, H4C1, HLA-C, XIAP, WDHD1, TNFRSF10A, RAB18, LAGE3, PLD3, SLC39A14, RPL14, POLE4, LAMC1, HMOX1, EIF4EBP1, RPL28, ZNF512, KIF23, UTP11, GSPT2, SERINC1, RAP1A, APLP2, MT-ATP8, SAMD9, NDFIP1, TRIM47, TOP2A, RACGAP1
Column: 41419_2019_1544_MOESM10_ESM.xlsx-Lova_MVAvsLova-Gene_name
Caption: and certain cell proliferation-promoting signaling pathways (Fig. 2c and S-Fig. 3A, B). Proteomics (S-Table **4**)  S-Table 4

Paper: PMC6459916
